Paper: PMC4365024
Gene lists read by software from the paper's tables and supplementary files (Rummagene). Names were converted to human gene symbols, whatever the organism studied; row order is not kept.

Column: pone.0119178.s008.docx-0-Gene
Caption: by aligning gene sequences of several mammals including cow, pig, mouse, buffalo, and human (S1–**S2**)  Primers used in this study for relative quantitation of mRNA by real time PCR.(DOCX)  Click here for additional data file
Genes (11): CSF2, NOD1, NOD2, IFNG, IL1B, IL10, TNF, ATG5, MAP1LC3A, ATG16L1, RIPK2
